Paper: PMC7532396
Source: Rummagene, which extracts columns of genes from supplementary tables. Genes are given as human symbols even where the study used another organism, and not in the table's order.

Column: DM2020-8847986.nxml--Target_gene
Caption: gene coordinations that were in the top 2 degrees of enhancers are shown in **Table 5**  The top 2 degrees of enhancer in the networkFOSL2USF2KLF5ZEB1EGR1JUNDJUNBMITFCTCFLFOSL1EBF1CREB1NFKB1NRF1ELK4ARZNF384MYCNZBTB7AKLF9
Genes (10): CORO2A, FASN, FLRT3, H1-6, HSD11B1, IL10RA, LAMB3, PLEKHH1, SLC25A10, SNCAIP

Column: DM2020-8847986.nxml--Target_gene_symbol
Genes (17): ALOX5AP, BCL2, COL4A1, DCXR, FASN, FGFR1, FOXO1, HOXB13, IGF2, LAMB3, LCN2, LY75, MMP14, PIK3R1, PYCR1, RIPOR2, STOM

Column: DM2020-8847986.nxml--TF
Genes (20): AR, CREB1, CTCFL, EBF1, EGR1, ELK4, FOSL1, FOSL2, JUNB, JUND, KLF5, KLF9, MITF, MYCN, NFKB1, NRF1, USF2, ZBTB7A, ZEB1, ZNF384
